Paper: PMC2846533
Source: Rummagene, which extracts columns of genes from supplementary tables. Genes are given as human symbols even where the study used another organism, and not in the table's order.

Column: v1.xml-Table_1-MUCIN_GENE
Genes (18): MUC1 MUC12 MUC13 MUC15 MUC16 MUC17 MUC19 MUC2 MUC20 MUC21 MUC3A MUC3B MUC4 MUC5AC MUC5B MUC6 MUC7 MUC8
